Source: Rummagene, which extracts columns of genes from supplementary tables. Genes are given as human symbols even where the study used another organism, and not in the table's order.

Genes (1862): GSS NGLY1 METTL23 SMUG1 MDH1 C2orf92 PPP3CC BCL2A1 CSNK2A1 CPSF6 PDK1 ARMCX3 MRPS27 PDCD5 ZFAND4 P3H1 IZUMO4 LRRFIP2 WAC DCAKD HLA-F STARD5 ZNF688 CDC123 TRPV3 SLC38A6 DTWD1 HNRNPL RGS3 DPP8 ATG16L1 MTHFR PARL HMGN1 RNFT1 RHOBTB3 NOP2 RABL3 NECTIN3 MBNL1 MZF1 MYD88 NEIL1 ZNF446 ATG4B TMEM138 CNTROB ZNF580 MAPKAP1 DNM1L PLAGL1 ZNF76 PCK2 ZNF692 METTL15 SRSF7 MTO1 RNPC3 ITGB3BP S100PBP RAPGEF3 LSR RPS29 ANAPC15 ZNF250 LRSAM1 RAD17 TSPAN3 AKT1 PAPOLA UBE2L6 RBIS PAAF1 MMP24OS CAPNS1 FAM199X DHRS4 MEF2C RNASEH2B IMMP2L PTS TRUB2 PPP1R35 MCTP2 RNF141 TNIP1 NUP85 SIGMAR1 YY1AP1 PPA2 RPS20 METTL3 NAP1L1 ZNF644 RABGGTB JADE1 IREB2 UAP1 SLC17A9 ALG13 LDB1 SNRNP70 PDCD6 HINFP FGD4 SRA1 GUK1 TMEM14C TMC4 SLC7A5 SDHB NIPA2 FCGR2C RWDD3 GPR107 UTP18 MRPS22 TCP11L1 SLC16A7 PICALM ELF4 ZNF473 RBM28 NDUFB4 UHRF2 ZBTB22 NIPA1 NME2 ARMCX4 ACSF3 CLNS1A NDST1 PPP1R2 ZSCAN5A CYRIB IGF1 SYTL3 FLII CASP7 PROSER3 ANKHD1 THADA RPL13 KMT5B GOSR2 PTMA SLC2A6 CCS PIGG KDM5B LCORL STAU1 PLD3 KDM6A ZNG1F MARS1 VRK3 MTMR2 TTLL7 FAHD2B SIRT6 CCDC59 CNOT3 BCLAF3 ZNF783 TMEM62 PARP6 ATXN2 PTPA HSPD1 PRKAG2 MAGED2 FBXO7 PTK2 SUGP2 DGUOK ZNF740 COX5A COX6C NAP1L4 YWHAZ MDM4 DCTD AGAP5 CORO1B GLCCI1 GK DPH5 RBM5 MYL12A KLHDC2 MAPDA ITM2B POP4 STX16 CTTN HACL1 RNF4 DUT REEP5 NIN C14orf93 TMUB2 MACIR YARS1 ACAA1 SMIM7 ZNF800 CHFR CAPN12 KIFBP PNPLA6 RBBP4 GPD2 PDZRN4 TTLL3 TMEM175 INO80C N4BP2L1 SENP1 NUDCD3 CDIPT SLC35A2 COX20 HMGN2 TRIM28 TADA2A NRDE2 CHIT1 TBC1D22A FOXK2 CATSPERG TMEM44 FBXO44 TPST2 ST6GALNAC6 GLI4 DISP1 SRP9 WRAP53 MAD2L2 IRF4 BRD9 RASSF7 LYRM1 ZFYVE9 PYROXD2 FAR2 CD37 PCGF3 IKZF1 NHEJ1 PUM2 THAP5 ST6GAL1 TM9SF1 LDAF1 NUCLEOLIN GPS2 RNASE4 ARF1 TLK2 CUL3 CHD9 OXA1L ABRAXAS1 FASTKD2 MEMO1 FCRL1 DCPS GGA3 CD59 NTPCR RBM14 CIZ1 FBXO38 MYO9A HENMT1 GTF2A1 ELP4 FCGRT COPZ1 CNTRL POU2AF1 MYO9B NCK2 DNAJA2 PPP6R2 ERCC6L2 PPM1M ASXL1 ARHGEF11 ZNG1E SET BCL3 ZNF202 QKI CD9 KDM5C ZNF331 CHMP1A UQCC5 GBP2 FAHD2A SIRT3 AMZ2 AZI2 TMEM39A MED24 TCF4 NEMP2 C19orf12 MTERF2 KLHL42 C2orf42 ING5 EIF4A2 MROH1 MYEF2 POLR2B SLMAP RPL30 MBD6 USP7 NOL3 PTRHD1 PSMD10 TCEA1 GMDS CLK2 SH3BP2 ZFAND5 RHOQ ATG16L2 BCAS1 IFT22 ACOX1 PIGB RAB30 WASHC4 LRP8 RMC1 CD46 EIF2B5 TCTN1 ZNF92 CYBA GINS2 KATNBL1 CEBPG ZDHHC5 MAP3K12 FLAD1 TSPAN4 RXYLT1 DIS3 SNRPD2 TIMP2 BAG6 ZNF397 STX17 RAB6A ZNF460 HOOK2 UROD AGO3 TRA2B LARP1B TFG GRB2 RAD1 TSEN15 DLGAP4 YIPF3 FIS1 IQSEC1 FDPS ATXN2L NPC1 ZBTB4 MZB1 TTC7B SORD TFAP4 DDX3X SLIRP SLC39A14 ZNF564 RALGPS1 INTS15 ABCA10 TM7SF3 CHD4 SYNGR1 ZFTRAF1 PGK1 PGM3 MTFR1 INO80E CCDC24 RBM14-RBM4 UCK1 YIPF2 SCART1 CISD2 WDR11 DDX42 RPL22L1 MRPL43 SNX5 EIF2A ZSWIM7 RPL31 STK32C SCAMP5 ZNF544 NMI POLR1D MST1 PIGW TAF1D CD38 SLFN5 INPP5K FNIP1 HCFC2 ZNF333 DAZAP2 PPM1K TTLL4 ANTKMT ADPRH BABAM2 ASB1 CHMP2A CREB3L2 JMJD1C BRPF1 CRACR2B UBXN4 TUBA4A MTRES1 KHDC4 FIZ1 ZRANB2 CARS2 ZNF706 PIGS G2E3 FANCA HMBS SRSF5 MICOS13 CHST15 SERF2 HYOU1 BPTF RPL22 NADK GNPTG TEX264 ATP5MC2 ATP6V1H PSMD4 AFDN ANKDD1A HMGA1 BCL10 UBE2V1 STOML1 LTBP1 DGKA HNRNPLL CCPG1 FAM133A MACO1 GGA1 MCAT MRPL38 ERGIC3 ZNF384 ZNF7 ITGB7 LRRC42 HDGFL2 DERL2 RWDD4 AP2B1 SUV39H2 EWSR1 C12orf76 DENND2D HMGB1 SLCO4A1 RAB43 MEAF6 DDX47 RPS6KB1 SERF1B MAGED1 HNRNPH1 ACP2 BTBD3 LMAN2 ZBTB17 TMEM267 FCHSD2 SDR39U1 SCRIB MORF4L2 ISCA1 APEH FUNDC2 GPR155 GTPBP2 ARHGAP5 HARS1 CENPV BDH1 ATP5PB YAF2 TNRC6B ICE2 UBTF IAH1 NDUFAF5 CMIP SESTD1 GRHPR BECN1 PHF21A RNF14 METTL4 TAOK3 TSPYL2 HADHB DYRK3 SETD5 GNB1L SERBP1 HEXIM2 ZNF814 SECISBP2 KDELR2 KMT5A EIF3L PHF11 NDRG1 ZDHHC16 FBXL3 HCCS UBAP2L MRNIP ZNF548 CEPT1 MRPS33 IL17RB PPP1R12B RALGAPA1 PPP2R5C OPTN UBA52 SMARCA2 PLAA COMT DDX11 MSL3 NUCB2 PLK3 HLA-DPA1 PPP6R3 COPS7A BRD10 ATP5PF ACAA2 C1QBP TFEB ZNF197 KDM4B HDAC8 DENND2C DDHD1 AK2 MTA1 PPDPF EPB41L1 GCA TRIQK BRD2 SERPINH1 TMEM165 RAN PHF3 RPS5 DTNB AKNA POMZP3 TRMU CTU2 FKRP KIF21A ZMYND8 CBX3 FUOM PAM16 CPEB4 CCDC90B SLC33A1 COASY HSPH1 PPP1R7 EIF2B2 ALG3 SNED1 CERS5 BOLA1 FBP1 ST3GAL6 SLC12A9 GPRC5D ARSA SKIC2 TMEM250 INTS14 CD55 MBD3 SEM1 MX1 UFC1 UTP23 ABCB6 MTA3 PPP1R13L MAP3K6 GNB2 BABAM1 N4BP2L2 UQCRQ PRDX2 VEGFA RASSF1 RNF34 USP15 TMX2 TRA2A SCYL2 SMPD4 CMTM7 PHF12 COMMD3 ANAPC11 GCLC HNRNPUL1 PRKD2 RBM12 ATN1 PRP4K MED17 USP47 CYB5A TSC22D1 MTAP HMGN5 POLL IMPDH2 RPL6 UXS1 ETNK1 TMEM214 NSUN5 RAB7A SEPTIN2 MGAT1 RAB5B SNX11 NRDC NPM1 FBXL8 MFF POLR1C SPATS2 TYW1 GORASP1 RTEL1 CTSA PRKAR1A CNIH3 PLGLB1 LARS1 JMJD7-PLA2G4B ARL6IP4 EHMT2 BCAS3 SPATA33 TIGAR SCAF11 TRAPPC9 VPS29 RPP21 SLC5A6 FLNB ZNF394 CIC CFL2 AP1S2 SMARCE1 PHF20L1 MED26 H2AZ2 CCDC88C CAV1 CARHSP1 PPP2R2D PHYKPL GPBP1 MAP2K7 RPN1 ATOSA GRB14 CTNS PIGV ZNF517 GNB3 NDUFS1 PLBD2 GSDMB ATP11C YME1L1 DCUN1D4 MAPK12 ZMAT2 USP45 ANKMY1 MSI2 RPSA MEF2B PHB2 NIT1 TFIP11 SMARCB1 GLMP COX4I1 THRA REPIN1 NT5C2 ALG12 RPS16 PLPP5 PLEKHH3 EXOC7 TEX2 ACADVL CCNE1 CAV2 PDE4DIP RHOC ZNF181 SMOC1 SSR2 DUSP22 EIF3H INTS6L SLC35E2B TCEA2 PSME3IP1 KANSL1 DEMA1 ERCC1 RHOH PAFAH1B3 MISO1 GTPBP3 STARD3 DDX55 SEL1L3 DOCK10 HAX1 ZNF343 CCNL2 TMCC1 AMACR RPS8 ANKRD23 MACROH2A1 SULF2 ESR2 SRRM2 PIH1D1 SLC35B2 SYNE1 SOCS2 STIP1 FLI1 LZTS2 CLN6 ATF7 SLC39A9 COMMD6 ATP5ME PPP1R10 IVD ENTPD5 ARHGEF12 RSU1 LRRK1 PLCG2 ZNF215 ARGLU1 ERBIN SPAG16 PTPRF EPM2A STK3 RNF41 SNRNP35 TPRA1 PEX16 DGLUCY RPAIN TMEM243 ASMTL CCM2 DIS3L POLR3H TPM1 MTIF2 ZNF276 PMPCB CDKN2A CDK8 ZNF862 WDR64 SYCP3 SLC43A2 TTN LAMP2 LITAF APOL2 SNRPN NUP37 HINT1 SRSF10 TANGO2 TVP23C-CDRT4 DVL1 UPF3A LYRM2 DGKZ PPP1R13B FKBP7 OCIAD1 ATOSB PARN INTS9 DOCK9 BRMS1 IRF3 CCDC14 EHBP1L1 GPX4 ACAD10 CDK16 DCAF6 PPP1R14B COA1 ZNF518A INSR GNL3 TPD52 BNIP2 SKP1 AGBL3 TSEN2 SNX1 P2RX5 SMNDC1 PTPN6 CAST CUL4B ZNF821 FZD3 UVSSA MSANTD2 TMEM179B METTL25B AMDHD2 ILRUN NCOA1 DAP COQ10A TNFAIP8 MIA2 KRABD4 TM2D1 MITD1 EOGT BLOC1S6 ANKRD13C TMEM237 LCN12 BRD8 SATB1 RPS3A THOC5 KSR1 KIAA0319L TMEM218 UROS FBXO3 NUDT7 LY9 CLPTM1 TPM4 GABPB2 USP11 SPART WARS1 RPS3 RMND5B TIMM10B TVP23C NBPF9 EDC4 USP21 KIAA0930 TANK TMEM120B CEP78 ZBTB38 LARP7 PCLAF EEF1D RCAN1 DVL2 CES4A WBP2 PRCC STRBP CHPF NOL4L PKM NUP107 RRAGD METTL26 GYPC FOSB DTD1 PPFIA1 HSPA8 HIRIP3 MAD2L1 FAF1 R3HDM4 SETDB1 ZNF780B HMBOX1 ZNF664 NSD2 LCOR CACYBP PPIP5K1 DALRD3 UBE2I PDIK1L NAA20 CFLAR ELAC2 UBXN6 ARSG ZNF529 LSM5 UBE2E2 AMD1 NARF PIDD1 PCYT2 POLR2J3 ASNS ABHD11 KAT6A VOPP1 RTL10 DMAC2L FYTTD1 TZMP1 RPA3 RLIG1 RBMS1 IFRD1 EZH2 DERL3 RNPS1 RPS9 SCFD2 DDX39B BMI1 G6PD HARS2 EPOR RPS24 CTBP1 TMEM177 GTF2H2C PNPLA8 RASGRP1 PTCH1 IPO5 SLC25A16 NAT9 SCAMP2 SLC2A11 ALG1 GLT8D1 RPL17 NDUFA10 ZFP62 NTMT1 ARFRP1 CABLES1 ZC3H4 HEXB HDLBP NNT ANP32A TRMO SP100 SLC25A28 ZNF146 ELMOD3 TMBIM6 MAP2K3 SRSF1 EIF4A1 MAN2A2 CLDND1 ELAVL1 C3orf38 NAIP PLCD1 CBFA2T3 AGAP3 CYTH2 BSCL2 RBKS HSCB RAP1A KDM2B STX4 POU2F1 MXRA8 SCAF4 KCTD9 CLK3 TMEM107 LETM2 RIPOR1 ZBP1 PPP1R12A CELF2 TMED4 CSNK2B POGZ EIF4G3 LACC1 MISP3 ANAPC16 RPL28 PPP4R3B TXNDC15 HNRNPC GGT1 MRRF RREB1 TMEM143 SLC39A3 TMEM50B RSBN1L CISD1 BZW1 SESN1 ACYP1 ADSL LURAP1L BIRC3 CHD2 IL11RA HLA-A SLC50A1 NOP56 GARS1 WTAP RAB4B EIF1AD PTGR2 LEPROTL1 NDUFS7 EEF2KMT ASPH PLEKHA8 GPR108 ZNF480 PPP1R21 ADAR MTCP1 CDV3 LPIN1 VARS2 HLA-DQB1 TFB1M ALG11 SLC25A3 MIDEAS IL16 PTBP1 IST1 TRIM22 NUBP1 HNRNPD OS9 RACK1 RPL23A RHOF KLF8 CSNK1A1 SUN1 SKIL ZNF174 BCL2L11 AURKAIP1 C2CD2 UGGT1 TPGS2 ARHGEF9 NCAPG2 ARHGEF2 MXD3 KLHL24 TMEM25 PLRG1 CD47 USP53 ANKRD11 DDX19B MAP7D1 POLK RBM12B CENPL BTN2A2 EIF3K IRF1 FPGS TPP2 ADARB1 PYCR1 AGFG1 NCOR1 ZNF592 GNAS C19orf53 IFNGR1 AKT1S1 CYBC1 LIG1 TMEM91 SPAG7 PIGQ TPCN2 PRR3 DEF8 NFE2L1 AIFM1 REX1BD AKT2 FTO SNU13 CIRBP MBD5 BTN2A1 DYNLL1 ARPC5 LYPLA1 FAM53C ERV3-1 KBTBD2 H3-3A SBF2 PABPC4 STYXL1 PRMT7 ZSCAN26 GRK4 HNRNPA1 PPM1B SIKE1 TTLL11 ZNF805 SLC66A3 UQCC6 RNF44 YIF1B GRSF1 FOXJ3 IGF1R PIP4P1 PPP1CA ZNF550 CCNL1 POLD4 NUSAP1 APC PRKACB CRELD2 MAPKAPK3 CCNDBP1 AIMP1 RAPGEF1 NBR1 NQO2 PCMTD1 BAD PCBP2 SLAMF7 NEB FKBP2 ABCF3 TRIM25 DRC4 HNRNPK UBALD1 ZNF395 BTBD7 AGPS EIF4E2 CDK4 ARHGEF7 LGALS8 MRPS16 DNAJC21 CDK6 TRIP12 DST FAM234A CDC25B CBLB PSTK SEC11A PMS2 CREBZF FAM149B1 LIMD2 DPP3 CALCOCO1 PIEZO1 RNF38 ANKRD46 GSN CAPN1 SPHK2 VTA1 WDR17 RCC1 EEF1A1 ARFIP2 DHDDS EFTUD2 ANKRD54 ING1 ZMIZ2 GPI TSGA10 CERS4 IGFBP7 TPM3 TMEM126B DDIT3 NDUFA5 PIAS3 ACADM GGCT GPR137 PWWP3A ADPGK CPEB2 IL18BP PPM1A EIF3B G3BP2 MAMDC4 SLC35A5 ANKRD17 OGFOD3 LIG3 MTMR1 SHISA5 ABHD12 MRPS25 ZNF263 TSN RPL29 THUMPD3 TRAPPC4 MEAK7 LPXN TXNRD2 MED25 CAMKK1 GON4L TMT1A RPN2 BBIP1 YY1 SLC22A17 SCPEP1 DIPK1A PACRGL NSD1 HAGH NAV1 YIPF1 INTS8 TARDBP NXPE3 UBE3A MINDY1 CDKN2B AP1G2 TMF1 SLC37A4 NBEA TMTC2 RPL41 DMTF1 TRIM16 SAP130 IP6K2 LONRF1 ATG13 KCNAB2 INPP4A COMMD4 ENDOV B4GALT4 METTL8 ZNF432 GPM6B TBXAS1 HIVEP2 EOLA1 SERPINB6 ITGA6 LIMS1 RAP1B CCDC7 ARHGAP4 GET1 GNG5 HAUS3 NABP1 LETMD1 TATDN1 DYNC1I2 ZFAND1 ELOVL1 AKTIP NUMB GTF3A MPHOSPH9 SUB1 TLE5 ARMCX5 RALGDS PPP5C CREB3L4 RSRP1 PAN2 PPCDC RPS15 MRPL20 IFRD2 AGK STIM2 IRAK4 SRD5A1 EHBP1 CNPY2 ARL1 TJP2 RCBTB2 BLOC1S1 HYCC1 ARMC8 ITPRIP PSME2 ANXA11 TCF3 APTX COPB2 RABGEF1 ZNF561 CLCC1 CCDC18 RFXANK CNOT2 CENPT GPANK1 PPIG TAMM41 ARSB SNX25 MLXIP FAM13A RHOT2 SDF2 ARHGDIA JMJD8 TEF TMBIM4 RAB34 PRMT1 NUDT22 TRAPPC12 ABI1 FLT3LG EVL FAM120B STX5 KLF13 NOP16 RBPJ FBXO11 ZBTB20 NUP155 MCM7 LIPT1 ECHDC2 SMYD2 RPL19 SLC38A1 CHTF18 APBB3 ANKZF1 BANP KXD1 MEF2A SLC25A45 GDI2 B4GALT2 SEC23B FER DPH7 MRPL55 TAGLN2 SLC67A2 RPL12 TVP23B ZNF655 OARD1 CAMK2D NFKB1 WHRN COPA CD151 ZNF827 RHBDF2 IRF9 C6orf136 CHKA UBE2E3 PRR13 WRN FBXW5 UBA5 MAGI2 BKGD DDAH2 TMEM63B RELCH ITGB4 EPB41L5 PAPSS2 DIS3L2 MARK3 SLC25A23 MTRF1 C1RL CBFB WEE1 CTNNBIP1 XKR8 ZNF273 ENTPD1 PDE7A FARP1 SSBP3 UBQLN1 NLRP1 CCDC88A ZFP36L1 PLSCR3 SLC43A1 SELENOT CALM3 RNF146 GPAT4 PFKM HEY2 EVI5 RUBCN CNOT7 TSTD1 DNAJC24 ATP9B NUP214 MATR3 ZDHHC3 MR1 RELL2 SULT1A4 KANSL2 CPNE1 EXD3 HAGHL ZNF33B HDGF LRCH4 ZNF600 SCARB1 FAM120AOS LMBRD1 BCL2L13 RBMXL1 USP8 PRSS16 IDE CFAP410 FN1 POLG FOXRED1 RNF19A GPBP1L1 LEPR WDR27 GNS CABIN1 SEC22C CCDC92 RHNO1 L3HYPDH TMEM94 MLST8 IDUA ATG4D CUX1 GALK2 HMGB2 CAMKK2 SCMH1 HBP1 RNASEH2C TCF25 COQ8B BCL2L1 ABCB9 SFR1 PSMG4 KLC1 CPSF2 SMARCC2 CCDC91 DLG1 RTN4 CYP2R1 GLRX2 PFDN5 PSMB5 MPDU1 FAM3A MVK STK10 ANXA4 QTMAN GRIP1 ACACA ATP6V0D1 GZF1 PARP2 BICD2 PPP2R1B SPG7 OGG1 FCHO1 PRKAR1B SEC31B CCDC112 TIMM23B BTRC INPPL1 RPGR D2HGDH ZNF532 ADA2 BAZ2A OASL CLN3 PAM GMPPA ORAI2 TAF9 RUFY1 PDCD2 TRABD ROCK1 PARK7 MUTYH PLPBP NR1D2 RPS15A PSMD9 SLC11A2 ERCC5 TRDMT1 CFP ZNF20 ORAI1 SLC2A8 RUSF1 PCBP4 NME4 METTL22 FBXW11 CARF NSMCE2 ABCB8 ZNF493 CARMIL2 TBC1D1 ERC1 MKNK1 SERTAD3 NTAQ1 NUDCD1 URGCP HSP90B1 ITM2C STAG2 FANCI B4GALT3 CCDC28B ANO8 TLE4 PABPC1L ZDBF2 STIM1 SIN3B IDI1 SPTAN1 TSPOAP1 RHEB HSBP1 MRPL16 FOXP2 UPP1 OBSCN SDC1 SLC2A1 MAP3K7 FAM174B SERP1 SREBF1 MRPL49 SMARCD1 SFXN2 LAS1L CEP83 DEDD2 FKBP11 TARBP2 RNASEK GEMIN7 RNLS CYP2D7 MOGS SYNE2 HM13 DUSP28 EHMT1 UBE2T RABL6 TRIM47 NCKAP1 P2RX4 C2CD3 PFKL UBE2H FAM76B NEK4 SLC35B1 ACLY PYM1 GAK TBC1D7 ATP8B2 SEC14L1 ASTE1 CYB561D2 WIPF1 KLC4 POLI RBM17 HNRNPH3 RPL13A MIB2 ELP6 VPS13A GLRX UFSP2 TDP1 RPS27L NCKAP1L ADK GCSAM PRR14 ARID1A DIABLO SMAD4 ZNF771 SLC39A11 KLHL28 ARHGAP44 NIP7 EXOSC7 TTC3 STAU2 ESRRA MTG1 OSBPL10 DECR1 CCDC102B FKBP8 ST3GAL5 SMARCAL1 FAM185A PCED1A IFT122 IFT140 U2AF1L4 DYRK2 CREM PDHB CAPN3 ALG10B ACBD4 TECTA TRNT1 HMCES LSM1 MSH5 SSR4 AHCY NFYC KIF23 WBP1 USP3 SPATA24 GEMIN6 COQ7 HP1BP3 TSPAN31 UCHL5 C21orf91 MLEC PHF8 RCCD1 KLF5 SIRT5 CCNC ITGB1BP1 NPL DNPEP FNBP1 BTD ULK3 NT5C3A FECH TRMT1 ATAT1 MBD1 NAGK SEPTIN7 PCYT1A MRPS28 CNP DNM2 MRPS11 STAT1 PTOV1 RPL15 STK25 ATXN1 SPCS2 TENT4B IRF7 HIVEP1 EDC3 ZBED11 CMC2 ZNF195 XBP1 FNDC3B KIF22 TRAP1 RAB11A GVQW3 CALM2 PTK2B PKD1 SLC39A10 NDUFA3 HRAS DRC8 DNAJC19 CNNM2 CLN5 BUD23 CRBN PYROXD1 ZCCHC8 COBLL1 SLC7A7 CDC42SE2 ORMDL1 UBE2D3 LRRC23 ALDOC PTDSS2 RMDN1 ZNF639 ATP5MK SPN KTN1 ST7 WIZ TLR1 CMSS1 TMEM205 PIK3CB EPB41 SH3YL1 FTH1 BDH2 ZNF207 EIF5A CALM1 TAF1C FUT8 PTP4A2 NUP88 AFMID RANBP3 PGPEP1 CD164 CGGBP1
Column: 41408_2023_783_MOESM3_ESM.xlsx-S2-Unnamed_6
Caption: if other genomic factors could be involved in generating AS in MM we performed **1**  Supplementary Tables

Genes (79): MAF KDM5C FGFR3 SETD2 NFKBIA MAML2 BTG1 LCE1D SF3B1 ZFP36L1 RFTN1 H1-5 PRKD2 ACTG1 KMT2C RPL5 ARID1A BCL7A KLHL6 EGR1 UBR5 IDH2 IRF4 MAX SP140 NF1 DNMT3A HUWE1 CDKN2C TRAF3 TGDS PIK3CA TET2 IRF1 RASA2 DIS3 CDKN1B IDH1 TCL1A ZNF292 PIM1 PABPC1 ATM RB1 CYLD BRAF RPS3A DTX1 RPRD1B EP300 TENT5C FUBP1 DUSP2 CREBBP POT1 LTB PTPN11 MAFB KMT2B MAN2C1 XBP1 NRAS TRAF2 NFKB2 KRAS H2BC12 KDM6A H1-3 SAMHD1 ABCF1 BHLHE41 ATRX CCND1 RPL10 ARID2 TP53 NCOR1 PRDM1 H1-4
Column: 41408_2023_783_MOESM3_ESM.xlsx-S2-Unnamed_11
Caption: if other genomic factors could be involved in generating AS in MM we performed **1**  Supplementary Tables

Genes (69): RBMX QKI MBNL1 CELF1 SRSF4 ELAVL3 NOVA2 CELF2 SRSF9 KHDRBS2 SRSF10 HNRNPL ZRANB2 FUS NOVA1 SF3B2 YBX1 HNRNPF HNRNPA0 KHDRBS3 SRSF6 PTBP2 RBM5 FMR1 PCBP2 SRSF5 HNRNPH3 SYNCRIP TIA1 HNRNPA1 HNRNPA3 SRSF2 ELAVL1 SFPQ HNRNPU ESRP2 HNRNPK PCBP1 ELAVL2 RBFOX1 SF3B1 TRA2A RBM4 HNRNPDL ESRP1 HNRNPM RBM25 TIAL1 TARDBP SRRM1 HNRNPH1 SRSF7 SRSF3 HNRNPD SRSF1 RBFOX2 HNRNPC HNRNPLL DAZAP1 ELAVL4 KHDRBS1 HNRNPA2B1 HNRNPH2 TRA2B SRSF11 NR5A1 PTBP1 SF1 KHSRP
Column: 41408_2023_783_MOESM3_ESM.xlsx-S6-Unnamed_1; 41408_2023_783_MOESM3_ESM.xlsx-S6-Unnamed_8
Caption: if other genomic factors could be involved in generating AS in MM we performed **1**  Supplementary Tables

Paper: PMC9859791
